Gene lists read by software from the paper's tables and supplementary files (Rummagene). Names were converted to human gene symbols, whatever the organism studied; row order is not kept.

Genes (5): C4A C2 C3 C5 C6
Column: 41467_2024_45246_MOESM1_ESM.pdf-3-Unnamed_1; 41467_2024_45246_MOESM1_ESM.pdf-4-C2; 41467_2024_45246_MOESM1_ESM.pdf-5-Unnamed_3; 41467_2024_45246_MOESM1_ESM.pdf-6-C4; 41467_2024_45246_MOESM1_ESM.pdf-7-Unnamed_1; and 2 more

Paper: PMC10837150
